Paper: PMC12373508
Gene lists read by software from the paper's tables and supplementary files (Rummagene). Names were converted to human gene symbols, whatever the organism studied; row order is not kept.

Column: 42255_2025_1339_MOESM5_ESM.xlsx-Feuil2-id
Genes (20): COG3, RPS13, SLC7A11, MED19, IRAK1, AP2M1, TAX1BP1, ARGLU1, SUPT4H1, NFE2L2, MED12, COG4, CLTC, SLC3A2, ATP6AP1, PPP6C, AP2S1, ATG9A, NCOA4, MED30

Column: 42255_2025_1339_MOESM7_ESM.xlsx-page_2-Gene_names
Genes (66): KDM2A, S100A9, CASP8, DCD, RPA2, ZFP64, MTHFD2, COXFA4, NDUFA5, COL1A1, NDUFA10, PSAT1, ELOC, FKBP7, UAP1, SNRPD1, MT-ND4, CBS, PHGDH, ASNS, C3orf18, NDUFA12, SERPINB3, RPS21, RPS27L, MT-CO3, GXYLT1, RIN2, PCK2, H1-3, NDUFA7, NDUFS1, NTS, PIP, COX4I1, SF3B5, CIAO1, NDUFA9, CCPG1, SIRT6, SDHB, KPRP, SPPL2A, AZGP1, NDUFS7, NDUFV2, CDC42EP3, TRAM1, LRRC8E, RUFY3, CASP14, YAF2, NDUFV1, UBP1, DSCAM, NDUFS8, CD276, GPT2, RMND1, NDUFS4, WIZ, GPBP1, S100A8, H1-4, LYZ, NCOA7

Column: 42255_2025_1339_MOESM7_ESM.xlsx-page_3-Gene_names
Genes (61): ZFP64, RMND1, COBLL1, WDR13, GPT2, NDUFS4, NDUFA9, UAP1, RPS27L, NDUFA5, NDUFS6, MKLN1, SDHB, MT-CO3, S100A9, NDUFV1, CD276, NDUFV2, RPA2, NDUFA7, ADAT1, YBX1, SUMO1, NDUFS3, GXYLT1, WIZ, SPPL2A, COL1A1, TAGLN, NDUFA11, PCK2, SF3B5, ASNS, ACO2, NDUFA10, NCOA7, CCPG1, MTHFD2, PSAT1, PHGDH, CDC42EP3, ELOC, MT-ND4, TBC1D22B, SKA2, NDUFS8, LRRC8E, SNRPD1, CBS, RIN2, AVEN, KDM2A, NDUFS1, COXFA4, CHDH, UBP1, YAF2, NDUFS7, CIAO1, NTS, CASP8
